Paper: PMC5350167
Gene lists read by software from the paper's tables and supplementary files (Rummagene). Names were converted to human gene symbols, whatever the organism studied; row order is not kept.

Column: PHY2-5-e13149.nxml--Gene
Genes (5): CPT2 GAPDH LDHA LDHB PFKM
